Paper: PMC3437503
Source: Rummagene, which extracts columns of genes from supplementary tables. Genes are given as human symbols even where the study used another organism, and not in the table's order.

Column: acel0011-0252-SD6.xls-Supplementary_Table_6-Unnamed_1
Caption: the new markers were located within the original 95% CI of the lifespan QTL (**Table S6**)
Genes (33): ARPC4, AURKA, CALCOCO1, CDK2, CELA1, CSRP1, DDX19A, DGKA, EYA2, GLT8D1, IARS1, ISY1, MAPKAPK3, MFAP2, MKRN2, MYL6, NEDD4, NPEPL1, NUCKS1, PARK7, PCK1, PFKFB1, PIP4K2C, PSMD6, RAE1, RHOC, SLC25A22, SMARCD1, SUCLG2, TSPO, UBA3, UBA7, ZPR1
